Paper: PMC7294649
Gene lists read by software from the paper's tables and supplementary files (Rummagene). Names were converted to human gene symbols, whatever the organism studied; row order is not kept.

Column: 13058_2020_1299_MOESM13_ESM.xlsx-GTEx_Validation-gene
Caption: representing all subtypes of breast cancer (basal, MDA-MB-468; luminal A, MCF7; luminal B, ZR-75-1; Her**2**)  Additional file 13: Supplementary Table 2. Summary of validation of age-associated expression of ABC genes in GTEx Dataset
Genes (34): CTHRC1, PRR13, P4HA3, WDR86, ALX4, LRRC15, DCHS2, MATN3, CMPK2, NEURL2, RNASE2, LPAR5, ENPP6, TUBGCP6, DYNLT3, IER5L, MINK1, EGLN3, DLK1, CLEC3A, KCNQ4, GPR17, OTUD7A, PLPPR1, ETV3L, HOXA6, ARRDC2, HSD11B2, ZNF219, MACF1, KIF1C, PRX, MAGI1, TRIM56
